Paper: PMC6260911
Source: Rummagene, which extracts columns of genes from supplementary tables. Genes are given as human symbols even where the study used another organism, and not in the table's order.

Column: ACEL-17-e12828-s002.docx-0-Gene
Caption: (Villalta et al., 2011). Primers used for QPCR are listed in Supporting Information Table **S1**  Click here for additional data file
Genes (10): RNPS1, IL10, PPIA, CD68, MRC1, IL6, SRP14, TPT1, CD163, IL4
